Paper: PMC10102845 (part 2 of 4)
Source: Rummagene, which extracts columns of genes from supplementary tables. Genes are given as human symbols even where the study used another organism, and not in the table's order.

Column: can-22-2236_supplementary_data_suppst1-st7.xlsx-S3-Unnamed_23
Caption: Supplementary Tables  Click here for additional data file
Genes (1708): RBM46, EGFR, ZNF322, IZUMO1, SHCBP1L, PTP4A2, PRDM11, ARL8B, FXYD1, PACSIN3, NEFM, CEBPA, SPRING1, DMRTA2, EBF1, RFX8, LBH, VSX1, PSTPIP1, DNAJC15, EPHA10, TNK1, CORO1C, NRN1, CDHR2, KRTAP5-11, ZNF732, REC8, EFEMP1, DOCK11, MT1E, BPI, SIX6, RBP1, DRD5, LHX1, VWF, H3C12, PHLDA1, TBC1D30, NRDE2, NBEA, LRRC17, ACOX3, KAZALD1, ZFP64, PHOX2B, NDRG2, FAM3A, DCLK1, MPZL1, ABCG4, PRSS3, SMIM21, PAPOLB, TUBB2B, CDK2AP1, MAP1LC3B2, LY6K, UBE2D1, SMAD6, EPSTI1, PCDHGA3, KLF13, DCAF7, MFAP2, GBX2, ANXA6, INA, NOL4, EDNRA, CTSK, FGD5, SPMIP5, TEK, HYAL2, SCAND3, NTN1, TBX20, TMEM174, PRKCB, SECTM1, GLOD4, PDE10A, NID1, FLRT1, CHRM1, PLD3, SORL1, SLC44A4, OR10C1, REX1BD, PCDHGA5, CPXM1, FOXK1, CCDC33, KCNE3, NKAP, FGFR2, SLC14A1, ZNF492, PPCDC, ALX4, GPRASP1, FOXD4L1, RASIP1, SMARCA2, KANK2, ISLR, BARX2, GREM1, SFXN5, MCF2, SSUH2, SNX32, MGARP, SSTR4, TPM4, VAX1, SUSD5, TSPAN33, SERPINB9, PAK6, TRIM17, RBBP8NL, DNAJC6, TNFRSF25, GPR75, PRPH, SPMIP8, SPEN, PAX9, UNC13D, COL4A6, FOXP4, PTPRO, KCNS1, PIP5K1C, DPP6, TMEM161B, IP6K3, SSH1, ALX3, HEBP2, HTR6, CERK, FAM162B, POU3F2, ST8SIA1, UCP1, MAGI1, RUSC2, ADAM30, NEURL3, SPARC, MBNL1, FFAR2, RARA, GABBR1, SLC38A2, SYTL3, DOCK2, PDE4DIP, KLHL34, BARHL2, TSPAN10, MYO10, MCF2L, PNMA1, NTHL1, PTGER4, NHLH2, ONECUT1, RNF222, LHX9, EYA4, RNH1, LY86, TMEM196, HMGB1, EFCAB14, SP9, RBPMS, GRAMD4, ACTR3B, MGST2, TCF21, SLC35D4, MACF1, CSGALNACT1, RSPH9, YBEY, HELT, CYP51A1, PGLYRP1, APOBEC3F, SLC27A3, FHL2, VSNL1, LMNA, FIGLA, ACTC1, KIAA1549L, ANKMY1, FAM184B, CCDC158, PCDHGB6, ANKRD45, EFEMP2, SOX2, PKLR, DGKZ, CLEC3B, TEAD1, CYTH2, FCGRT, PAX2, POU4F3, TACC2, NR5A2, FERMT3, TVP23A, CNR1, CPN1, SCGB3A1, SLC10A5, TMSB4X, SPI1, HLA-DOA, KCNS3, DDAH1, CIDEA, INSIG1, SLC49A3, LRFN1, TMEM114, LAYN, NRM, SEPHS1, DISP3, MT1H, CCK, KLK10, ARHGEF10L, VRK1, ORAI3, NHERF2, AKR7L, GP5, DBX2, DGKQ, BCL3, CAVIN2, LHX2, CEBPD, DMRT2, MRTFB, SACK1A, PAX6, FBN2, ZNF92, ECRG4, OTX1, NOM1, PLAT, NAT8, TRIM66, ZNF75D, ARSI, POU4F1, BTBD19, LDLRAD4, NADK, MYH9, PXDC1, MT1A, C1QL2, UCN, GIPC2, PER1, EFS, MYO18A, FAM193A, SLC2A14, CLDN4, MCIDAS, PIGW, FOXH1, RAB12, FES, TNFAIP2, DICER1, LCTL, LDHD, CCDC8, STAT5A, C1QTNF12, TUBB6, IRX3, CYP2F1, HAO2, NMUR2, C1orf87, HLA-F, GLYATL1, H1-1, TACC1, SMG6, RUSC1, AGAP6, POU2AF3, DOC2A, GRIN2A, FJX1, HIF3A, SP4, DCBLD1, RNF207, CA3, OSTM1, RGMA, F2RL2, DRC1, CTPS1, FAM222A, BCAS1, OTULINL, CDYL, ANKRD53, WASF2, MSI1, ATP5IF1, AKAIN1, PCSK6, RPS18, CHN2, SATB2, PYGM, SLC2A2, COX7A1, TRIO, NKX2-2, FGF11, PROM1, BNC1, BRD2, CLU, GCNT2, FOXI2, GSC, TMEM51, HOXC4, EFNA2, BHMT, GPX3, CPLANE2, SLFN12L, TNFAIP3, GATA3, PTPN2, SMIM24, PLAAT5, SPRED3, NECTIN4, MAL, LIN28B, SOX11, PPM1L, CDH5, PAPLN, HAAO, TSPAN17, TCEAL7, ESRRG, OTX2, RASAL3, TMEM158, CHMP6, BST1, SIX1, IRX4, IKBKG, ERN1, PRKCZ, TULP1, KLHL21, EYA2, FOXE1, CYBA, KLHL29, GABRA5, RPTOR, ZSCAN23, SLC12A8, NOTCH4, HOXD3, ITGA4, EVA1B, CRYGD, EN2, KRT78, NFATC4, NR2E1, SRCIN1, PGS1, DCAF15, NPAS2, LIMK1, RINL, CR1L, SLC32A1, CACNA2D3, ADCY9, PSD2, RTP5, OPLAH, MYF6, POR, GUCY2D, KLF2, POU3F3, ROBO4, SCRN1, PGRMC1, LRRC3B, GDF7, PRICKLE2, PAX3, MARVELD1, ITGA5, KIAA1614, ADGRB2, PRKAR1A, TFAP2E, KCNIP2, JMJD8, SHF, CUX1, RIIAD1, BICC1, CHAD, ZNF90, CEP85, HYAL4, MTMR7, C22orf15, WIPF1, NRXN2, TWIST1, FBXO39, ARHGEF4, CCN1, ELF4, PARP8, POM121L2, KCNG1, CELF3, GCM2, NR1D1, CYP11A1, SYNE2, NKAPL, CLDN14, TMEM235, DCLK3, CDX2, CYP1A1, HLF, RASL10A, CANT1, MYOZ3, INPP5F, HLA-E, SHOX2, KIAA0930, GJD3, TADA1, NCS1, CX3CL1, H2BC11, RARB, ADGRA1, MAP3K11, HVCN1, BARHL1, WNT3A, PLXNB3, MAJIN, ECE1, CHST11, CRISPLD2, SKOR1, ADGRL4, DNAAF6, ASPG, PHLDB1, NEUROD2, FBXO17, JAK3, MKX, HDAC4, LDLRAD2, GSTM1, NKX3-2, NOL4L, PTGDR2, DAB2IP, LOXL1, WIF1, ADAM33, DUSP29, TFAP2B, AARD, FZD7, PLEKHO1, PAQR4, CMTM5, ZFYVE28, MYCN, NHSL1, CYP2R1, NCR2, WNT5A, HAND2, SYNGAP1, MYOM2, CYB5R3, COXFA4L2, DNPH1, SP3, TSSC4, OLIG3, NTNG1, UBL4B, CNPY1, GAD1, ANKRD40CL, ASGR1, RHBG, OR1F1, RIOK1, HLA-A, FOXC1, BARX1, PRRG3, SLC2A4RG, THBD, IFITM3, WNK4, PLXND1, GNG4, SERPINB1, PRSS50, EMX1, PTGR3, MCOLN2, HAPLN3, KLHDC8A, PRIMA1, BCL2L11, HOXD9, FCER1A, MGAT4D, GPR146, PGLYRP2, MSX1, MAD1L1, NODAL, SHROOM2, ABHD12B, CLDN10, ACKR1, GP9, DUOXA2, HOXB8, UTS2R, CPT1A, PITX1, TBCA, SHMT2, ZNF311, PCDHB10, IFFO1, C1S, CPT1B, IQGAP2, ITIH5, DLX1, IFFO2, SIX2, UNCX, MAB21L3, SPATA6, HLX, IKZF4, TCAF1, FOXA1, SLC43A3, MAST4, HOXD13, NKX2-6, LTB4R, ARHGAP27, CBX5, PLAU, MYF5, ZIC2, CLCN4, MUSTN1, LMX1A, LONP2, MIB2, DDX18, LGI2, HMGA2, SLC16A3, ACOT7, MAP1A, UPF1, SHISA2, PRR15, CLDN9, CD93, LIMD2, NID2, FAM20C, PDGFRB, SMTN, DZIP1, ZNF106, LBX2, ENG, ROBO2, TLX3, RETREG1, RPRD1B, PPFIBP2, PACSIN1, AQP1, CXCL5, ACTA2, NUAK1, HFE, WDR86, SKAP2, WFDC5, PLA2G4B, B3GNT8, ARHGAP36, DDR2, COASY, ADAMTS12, CDH3, PCDHGC3, ACSS1, PLEKHH3, CAVIN3, ITPRIPL1, PTPRN, SPTBN4, SYNGR3, TBC1D16, TFAP2A, TGFB1I1, KCTD15, HES5, ZNF621, HCN4, NHLRC1, ZNF141, KIZ, ACKR3, ABCB1, CCDC180, TCEAL5, TBX6, FGF8, EIF1B, IER3, FGF18, TAFA3, STAC2, HLA-G, GALNTL5, MDGA2, VAMP5, CTNNA1, SLC16A11, ADPRHL1, SYNGR1, BTG3, GLI3, PCDHGA12, PAX7, SP6, RHCG, SPEG, RXRB, GPR84, AKAP19, MTMR6, PRSS16, DMBX1, ID3, AHRR, FIBIN, CARTPT, RUNX3, IFNL2, MTARC1, PTPN7, MGA, HTRA3, PARVA, PRAG1, MYO7A, ADIG, ESR1, IRX5, SPAAR, CAVIN1, KDM2B, EPS8L1, OR10AD1, KL, RGS20, ULBP1, RNF17, AGRN, DYNC1H1, CLIC6, PCDHA2, ATXN7L1, NAALAD2, OGDHL, RIMS3, CCER2, SOX9, ZYG11A, DUSP26, LRRC10B, CFAP45, MAGIX, SORBS2, NKX2-4, TTC28, ZNF709, ZMIZ1, TRPM8, RPP25, HOXC5, HOPX, INSC, FAM53B, RARRES2, SULT1C4, SRC, CYP27A1, CITED1, TIMP2, MST1, PRSS8, PAX5, ITGA9, RIPOR3, ACACB, NTM, S100A4, ARX, TRH, DLEC1, NINL, CXXC5, LTK, ECT2L, CACNA2D4, PLEC, DLX2, TCF24, POPDC2, CSPG4, SP8, EFHD1, OSR1, KRT8, PROCA1, RAB42, CD300A, ZNF808, TIFAB, VSX2, FEZF2, FERD3L, RBFOX1, RADIL, TOR4A, SEC61G, PEAK3, GSTM2, XPNPEP2, ENPP2, ARC, IL23A, TTC34, DLEU7, EIF5, EVI5L, CDIP1, DENND2A, AP5Z1, ZNF184, KLF8, HAPLN4, PCDHGB4, MTCL3, SCG5, WFIKKN2, THY1, TJP2, ISL2, DNHD1, HSF4, PCNX2, H3C6, GAL3ST2, NOX4, TNFSF4, ACOX2, SALL2, SIX3, PRDM1, KCTD19, APOBEC3C, ANKRD13B, DRAXIN, EPS15, CLASP2, DAB1, ALLC, ASIC2, SLC7A3, GPR25, GOLGA3, FOXL2NB, EPHX3, ATP8A2, ADCYAP1, CDT1, SIPA1L1, F2RL3, TRIM69, KCNC4, ADGRG1, RABGAP1, NTRK1, PNMA8B, WT1, RASGRP4, ZPBP2, ADORA3, MARCHF8, PCDHGC4, KRT86, STING1, SOX1, RGL3, ARL5C, IL40, IL11RA, AOPEP, CLDN5, KIF22, CYP2B6, BICDL2, EIF4A2, NXPH1, FZD2, NEUROD1, POPDC1, H4C9, NFATC3, WNT10A, ALOX12, SLC8A3, FOXD4, NXN, FGF5, PRR15L, VAX2, DRP2, SLC16A4, ODF4, TAC1, PPP1R11, PAX8, GABRA4, KIF5C, ECE2, RSPH6A, OTP, AIF1, DSG3, LEP, RIPPLY3, PDLIM2, MYOF, MRGPRF, NOX3, PADI2, TBC1D1, VWC2, TEX22, DNASE2, NCOA5, LRRK1, WNT3, CFTR, UMODL1, DNAH1, ALKAL2, ZNF660, IMPA2, HOXD4, TPRA1, C1QTNF9B, ARHGEF38, HRC, NFATC2, ILDR2, FGFBP3, ZIC1, AJUBA, L1TD1, CR1, DNAH8, SERPINB6, ASCL4, FGF2, PLBD1, GALNT9, CCDC177, CXCL14, KRABD3, HSPB6, PANK3, SNX12, CALY, SQOR, PGLYRP4, SEPTIN9, TBX2, MLC1, GSTM5, KIFC3, SPAG6, MYL9, HHEX, WNT2B, FBXO40, IL13, GDF6, TAGLN, PEX10, LTC4S, NUCLEOLIN, DRGX, DOK3, OR1A2, TNS1, NRG1, ARHGEF25, MAFB, SLC17A3, TMEM176B, BTBD18, TIPE3, TNFSF13B, MEGF10, TNIP1, SLC17A9, ITPKA, DLX5, ZNF23, MDFI, CCDC178, TMEM17, GATA6, GSX2, A1BG, SLC2A5, WRAP73, NOL3, SCGB1A1, DES, IL2RB, PCDHGA9, LVRN, NR4A2, PALM, TCEA2, MCC, OCA2, UFSP1, ADCY4, HOXC11, FGF19, GATAD2A, ARSG, NR2F2, KLHL31, IMPA1, FAIM2, NYAP1, CCDC28B, HOXA1, CD200, ZNF154, METAP2, SIK1, CALCOCO1, HAND1, KCNMA1, HOXB3, TMEM255A, MRPS23, NUDT10, HOXC10, GLI2, MEF2D, ABT1, LRMDA, NYNRIN, CLDN11, GGN, GRIK2, IRAK3, TBPL2, CFAP100, PON1, HORMAD2, HPSE2, PCDHGB3, MDGA1, TPCN2, SNX5, RASSF1, LRRC32, SFRP2, ECEL1, GSDME, SFTPD, CCNI2, EMILIN3, SYNM, FER1L5, PCDHGA4, DKK3, SLC45A1, ATP5MC2, DLX6, AMT, ARID5A, ESAM, NR1I2, HOXD8, ARHGEF39, ADIPOQ, RTN4RL1, HMX2, TRIM40, PDXK, SLC16A12, E2F8, SMAD3, KCNJ12, FCGR1A, POLE2, FLRT2, RAX, EGFL6, C1QL4, RAB17, HPDL, ITPRIP, AOX1, TMEM106A, DNAH5, LGI1, DHRS4L2, C8orf88, SP7, NIM1K, PROX2, GPRASP3, TP53I13, TLN2, PSKH2, AVPR1A, H2AC16, USP6, CASR, FOXP1, TPO, HS3ST1, FGF9, DUSP6, MAP7D2, PRMT2IP, TFAP2C, SALL3, SOX21, GTF2IRD1, VAC14, IRF2BP1, FOXB2, SEMA6C, PDLIM4, FNDC1, RBM38, KCTD1, ATP1A2, LY6G5C, CYBRD1, RAPGEFL1, MEIS2, ADCY8, PHF11, IGIP, NEUROG2, CD34, SCNN1B, OR10G7, IDH2, CEP120, TBR1, GTF2B, PACS2, KLK13, PCDHGA8, SYNE4, SLC2A3, TBX4, PLAC9, CCDC81, TRAK1, CUX2, RGN, GAPDHS, RUFY3, RASL11B, VGLL3, EOMES, PLXNB2, ATG101, WHR1, TET1, TERT, SLC35D3, KIAA2012, NKX6-1, TSHZ3, GATA4, FLNC, GPX6, SYCP2L, TMEM171, CFAP74, ZMYM1, TRABD2A, GRM4, TMPRSS4, CD163L1, PINLYP, MFAP4, DSE, TMEM63A, C1QB, SIM1, EXOC1L, FEV, KCP, KCNK9, LDB3, GPHA2, SLC38A7, TRMT44, AKT2, FOXL2, RAPGEF5, NXF1, ATP11A, TMEM121B, VWA5B1, NFAM1, KCNQ5, DEFB131A, NKX2-8, AKNA, KCNH2, PCDHGA2, ZC3H3, SEC61A1, TRIM61, TLX2, RASGEF1A, PTGDS, PRR5, BTF3, CCDC17, FABP3, C1orf141, ACER1, SMAD7, LRRC7, INF2, OTOP1, EGLN2, CCT8L2, ACTA1, SYCN, TLX1, GPAT4, CAPG, FEZF1, ALX1, DRC11, CCM2, GPR150, CYB5R2, PLEKHB1, MAF, LASP1, ID4, KRT7, GPR35, GRIA2, CYP26C1, ZYX, PTF1A, TMEM269, ACTG2, SLC17A8, PLTP, DEUP1, ACP5, PCDHA10, IRF7, ATP2B4, SLC13A3, ADCY7, EMILIN1, PAMR1, CCDC181, NKX2-1, CABLES1, RPH3AL, CXCL6, SLC25A2, PDZD4, LMF1, ZSCAN12, H4C6, XAF1, H4C13, SYNPO, TNXB, GRHL3, KCTD10, FAAP20, TUBA3E, C8orf82, TANK, TPM2, LGALS2, NPY, SELENOM, MNX1, SERPINF1, CUL1, ZNF438, KSR2, LTF, TLR5, FOXF2, UXS1, ATOH1, FAXDC2, LRFN5, LRRC4, CIT, LPAR1, BTAF1, PPP1R36, FOXN3, FOXD3, ZMPSTE24, C12orf42, ANKRD33B, TFPI, PTPRF, SLA2, CD24, ARHGEF19, KLK4, RGS22, MAP2, CRACDL, RAI1, SH3PXD2A, PRKAR1B, STAP2, OSR2, MEIS1, ICAM2, MYLK, STAB1, MACROH2A1, IRAG1, ZNF679, APBA2, ALDH1A2, ZMYND15, PARP15, COL5A2, ARHGAP40, PENK, HMGA1, ANGPTL2, SLC22A8, RAB31, C17orf107, LYN, HOXD12, ZC3H12D, HIC1, UBXN10, SLC25A39, LIMS1, ZNF75A, DPYS, TGIF1, DENND2B, CPEB4, PTPRN2, ZNF678, PGAP3, CARMIL2, PROP1, GPX7, CCR7, KLHL1, CRHBP, HPN, BAIAP2, KCNH5, ITPKB, FSCN1, ZNF706, MYORG, FGFR1, TMC8, MAMDC2, GSPT1, ANXA2, OLIG1, MAP7, FOXG1, PKNOX2, MIXL1, PPP1R16B, RASA3, UBA7, AFAP1L1, KIAA1210, LRAT, TMEM33, SHH, COL7A1, GRAMD2A, CDH20, GPX4, LHX6, CD8A, ALG10, PLEKHA7, PCDHGB7, WNT16, FOXC2, ZMIZ2, PAPOLA, THBS4, ERN2, ARHGAP23, CNMD, NEUROG1, COL11A2, GJA3, ABAT, USP17L2, MMP14, INPP5B, GPR68, OXCT1, ZBED8L, FAM181B, DGKA, MSANTD3, GDAP1L1, LPGAT1, FAM47C, SOX6, RBMXL2, SOBP, TEX35, HEYL, PDX1, MEGF11, HOXB13, VAMP8, FAM131A, SLC7A14, COLEC11, PBX1, PPARG, SPMIP6, TRIP6, GNGT2, UGT3A2, FAM153A, CPLANE1, IFITM1, MYADM, BHLHA9, CYP26A1, CHD1L, MYO15B, PARS2, PCOLCE, ROS1, AQP2, SLC4A11, DMRT3, ADGRF3, SLC7A4, POU4F2, SLIT2, H2AC11, PAQR9, SIM2, AMPD2, PRDM13, WAPL, EBF2, ITGA11, CLEC14A, PHF14, EEIG1, MAPK10, CMTM2, DBNDD2, USP44, CD63, KCNAB3, HOATZ, ANXA2R, MCTP2, PPIF, CLIP3, GPX5, NKX6-2, IGF2, AKAP13, ASXL2, PFKFB4, MYL7, ADCY1, RCAN1, ACTN1, PCDH17, H2BC10, GLIPR1L1, SLCO4C1, AURKB, BCAR3, SLC38A10, NKX2-3, CHCT1, TESC, FIGN, PAQR7, CLCF1, SPATA19, COL2A1, DDIT4L, AKAP12, RLF, ZAR1, TP53I11, CFAP44, OSBPL5, ST8SIA3, NAALADL1, RABL6, ANKRD30BL, NPHS2, CFAP161, KCNQ4, TMBIM1, PDE4B, DBX1, PHF19, DCSTAMP, CHRNB1, YTHDF1, SHC1, POMC, ACOT12, ZNF274, NKPD1, NSD1, SALL4, OR10A3, ANKRD7, PCDHB15, ATAD3B, CDKN1C, ARHGAP45, PCDHGA6, RTL4, FAM151B, M1AP, SOX7, KRT72, FOXE3, ADAM8, SUN1, TAMALIN, PHOX2A, ZNF578, SIGLEC15, CRYGN, MYBPC1, TK2, NDUFS2, ALDH3B2, P2RX5, ETV2, MAGEE1, TSC2, CERKL, ELF3, LHX8, SPOCK2, TBX15, ZNF735, SPATS1, DCTN1, TSPY4, SLC18A2, ALPK2, NFIA, DIAPH1, NPR2, METTL24, SKOR2, PTPN6, SMIM10, RUNX2, TMLHE, GGACT, GPANK1, GABRB3, BAGE, ADD3, RPP40, PKP3, TACR2, ACOT11, SSTR1, TOPBP1, KCNE5, APCDD1, TSTD1, SCT, CYP2W1, SH3BP1, ZIC5, FGFR4, ZNF777, BHMT2, RHBDF1, ANKDD1B, SHANK2, HPCAL4, DMC1, NFE2L3, SLC6A5, GFI1, RGS12, ETV4, SGIP1, SH2D3C, GSN, SH2B2, FHL1, PLLP, RIN1, CHST6, KIF2B, QRFPR, KIF26A, SOCS3, NR2F1, ALOX15, PODN, PJA1, GNE, TOX2, PRRG2, LANCL2, PLCB2, GJB6, BST2, CPED1, ANK1, LAT, CIRBP, TSPOAP1, WFDC2, SEC31B, IL20RA, CAV2, FOXB1, GIMAP8, ONECUT2, THOC6, PDLIM7, H2BW1, ACSS3, ABCC9, CCZ1B, PRDM8, ZNF236, TEX46, ZNF12, NKX2-5, TBC1D28, CREB3L1, SLC16A2, WFS1, SPARCL1, NCAM2, NCOA2, TXNRD1, C1QL3, TBX1, ITGBL1, ANKRD62, MBP, KLHL26, SRGAP1, NAT2, TMEM54, SLTM, TAL1, DGLUCY, GRIA4, C9orf152, ICAM4, SDC1, DHX58, DYNLT5, SLC25A42, RGPD3, ARHGEF2, FEZ1, TMEM94, ALPK3, CMTM3, SLC38A4, MECOM, RIPK3, NUP42, SLC12A4, DOK1, TBX3, PCDHGB5, GAREM2, PRPS1, HOXD11, FBLN5, STK3, S100A2, CYP2A13, NCOR2, PLEKHA6, EVX2, EHF, TCF7, AOC3, EN1, PRDM14, ANKRD33, FOXD2, CTNND2, EGFLAM, FZD5, CORO6

Column: can-22-2236_supplementary_data_suppst1-st7.xlsx-S4-Unnamed_12
Caption: Supplementary Tables  Click here for additional data file
Genes (1299): EGR2, TNFSF4, PRR5L, PIP5K1C, TET1, CYP26C1, GPRC5C, TACR2, ZAR1, RHOH, SRCIN1, ARHGAP23, LRRN4, CXXC5, SMIM10, CAMK2A, HPSE2, KCTD10, GNG4, EFEMP2, WNT10A, GPR35, FXYD6, TCEAL5, ACVRL1, GMFG, GRM7, VSX2, MAF, PDE4B, CRHBP, GRAMD2A, TBKBP1, FGF5, TMC2, TAMALIN, TERT, LHX6, TVP23A, ACTA1, HLX, CCNI2, CACNA1F, PROX2, VAX1, LDAH, SLCO4C1, ZMIZ1, RUNX2, RNF175, ANKDD1B, TFF1, TRABD2B, TCF23, F2RL3, SPHKAP, SMTNL2, RPRD1B, TUBB6, SPARCL1, HLA-DPA1, MAPK10, TCEAL7, TBX15, GSTM2, ANKRD7, H3C12, FXYD6-FXYD2, NFAT5, NAV2, ADORA3, SMARCA2, TLX1, SMAD6, B4GALNT1, ECE1, WDR90, ITPRIPL1, FAM162B, AGRN, SERPINB6, ISLR2, CORIN, ZIC1, VWF, MYO10, MAP3K11, RASSF2, DAAM2, COL7A1, PLPP7, RAP1GAP, IL17D, CYP27A1, ASGR1, DNAAF9, SLC13A3, PAX7, LMX1A, HIF3A, EPS8L1, FZD2, PTGER4, KCNS3, MYOF, TRIO, AVPR1A, MIDEAS, GP5, RBPMS, VAV1, HERC5, GATA4, STAB1, OTOP3, CNN1, LRMDA, GCSAML, IGDCC3, ENPP2, HS3ST1, H4C13, SHCBP1L, ALDH3B2, IL17C, SLC44A4, C1orf94, EPHA1, LIMA1, METAP1D, RSPH9, PARP15, ZNF648, TWIST1, HOXC13, SCG5, CUEDC1, CNMD, TJP2, CD300A, CIT, RIPPLY3, ACOX3, CAPG, PBX3, NLRP1, CABLES1, DPP6, CITED1, PRSS3, FGFR4, CLDN11, OSR1, TRIM14, CD93, MCF2, MEX3B, TFF3, LDB3, KIAA0513, NHSL1, CYP2A13, FBXO40, IRAK3, IHO1, FAM181B, RARB, HCK, RCN1, SKI, CRACDL, WFIKKN2, LHX2, KLHL21, CLASP2, EFEMP1, TMOD1, DNAH1, HLA-DPB1, C1QL2, SLC16A12, CTNND2, HLA-DOA, KCNK3, PPCDC, SFRP2, RHOJ, TMEM51, BMP2, MAGIX, ARHGEF10, RBM47, MT1H, HTR1B, METTL16, SLC7A3, PALMD, APBA2, SIX3, PHLDB1, ABCB1, MTCL2, KLHL6, PCDHB6, GSTM5, CRYGD, GPSM1, ZNF274, PHOX2A, TOX2, EPHX3, LVRN, SOD3, MEIS1, EPSTI1, SYT7, CMTM5, LMNA, MROH6, MEGF11, CD40, GATA6, TMEM255A, IL32, UMODL1, ARL5C, RAPGEFL1, NAALADL1, HCN1, FIGLA, C1orf87, PGS1, ACOT7, ALPK2, ATP5MC2, CYB5R2, RGS12, EVX2, LPAR1, CAVIN1, MECOM, SLC22A8, CCDC27, SUSD5, MYO15B, NODAL, NSD1, TFAP2A, DNHD1, IKZF4, SGIP1, CX3CL1, RPTOR, DGLUCY, ETV2, SOX17, EFHD1, ZIC5, CLDN5, CBX5, CDH23, TESPA1, GJB6, GDAP1L1, RGL3, IFNL4, RNF39, KCNJ12, ZFP64, ARHGEF17, RGMA, WNT3, PRDM14, ALOX15, PRSS27, NDRG1, CR1L, SLC32A1, BLNK, TAF12, ODAD1, GPR26, MSANTD3, TCEA2, IP6K3, TCF7L1, IRAG1, SFRP5, ALPK3, DSC3, GRM4, NHERF2, SYNGR3, GDF7, ADAMTS12, MCC, NR5A2, TSPAN11, ADAM33, SORCS1, GRAMD4, OTX2, CFAP92, ZFYVE21, HDGFL2, TGFB1I1, DBX2, SYNPO2L, VWA5B1, SEMA3C, LONRF2, AOX1, KIAA1614, KLF13, ANKRD33B, GAPDHS, DDO, HHEX, ANP32A, ADGRG1, ABCG2, GRIK2, TTC28, AOPEP, OSTM1, PTGDR2, FCRLB, ENG, DNAH10, ANXA6, GSDME, ARHGEF40, CLDN4, CUX1, VWA7, PABPC3, LRFN1, ARL9, SLC38A7, MAPT, FBN2, STAC2, PRKCA, PON1, LATS1, LRRC32, TACC1, LFNG, C2CD4D, H4C6, DRC11, FOXH1, CCDC178, FRMD4B, PDX1, PYGM, EIF1B, ST18, MAGI1, LRRN4CL, NRG1, NRG2, EREG, UCKL1, CR1, ZIC3, KLF8, SOWAHB, PTCH2, GPX3, CCDC158, APCDD1, FGF18, LHX4, MTMR7, NR1I2, TBCD, ITPR1, XXYLT1, ZMIZ2, POU2AF1, SLC10A5, ARSG, ITGB5, INCA1, MICAL2, ABCC9, TRIM15, PKP3, CXCL5, ARHGEF4, ZSCAN12, NUCLEOLIN, AP5Z1, ZDHHC7, BAIAP2, LTF, NWD1, AMPD2, TRIM66, BIN1, ACSS3, CTPS1, TTC22, DMC1, SLC12A5, CFAP161, BARHL1, CFTR, STX2, HSF5, NYAP1, DLGAP1, VWC2, ANK1, TNFRSF10C, NKX1-1, PRKCZ, RARA, S1PR4, TMEM196, SHANK2, PITX2, RIPOR3, ALX1, DYSF, KLHL40, CREB3L1, ALOX5, EPN2, SLC6A19, NOX3, STAP2, MAP7D2, ARHGEF10L, SPAG6, GTF2IRD1, TYROBP, PROCA1, CPED1, DBX1, CLMB, EGFL6, PLEKHH3, SEZ6L2, REN, EN2, HDAC4, CARTPT, SIGLEC15, MEOX1, ZNF728, EVI5L, SPRED3, NFATC1, NPAS2, CCN4, WNK4, CCM2, TBCA, ADPRHL1, CCHCR1, POM121L2, GIMAP1, ACOX2, MST1, CAMTA1, CPLX1, FOXK1, POLA2, CCDC17, PCDHB13, RASL12, HFE, EYA4, SHROOM2, LY6G5C, BCL3, PFKL, KLHDC8A, KIF25, ZMYND15, COL5A2, ACTG2, CD8A, S100A2, TLCD3B, IL20RA, PLAC9, CROCC, SYNGR1, LRRC74A, DOCK2, SQSTM1, FOXF1, SLA2, FAXDC2, MAJIN, MYF6, SLC25A39, DUSP29, KCNH2, BARX1, SLCO1C1, ZSCAN18, SDCCAG8, CASR, TSPAN4, HTR6, LPGAT1, ITGA11, CHST12, ILDR2, MGAT5B, ANKRD33, BCL2A1, WNT2B, SHOX2, KCTD1, LHX8, FHL2, ESR1, SBNO2, SCNN1B, TTC6, PPP2R5C, GPHA2, ADRA1A, LIMK1, CYBRD1, COX7A1, CCK, SHH, NXN, LRRC7, NOL4L, RUFY3, EN1, SLC35G2, IZUMO1, CIDEA, SPEG, NECTIN4, ABCG4, SERPING1, PITX1, NBEA, RGS22, PTGR3, REC8, KLK10, ULBP1, GAD1, MYH9, FOXE1, SLC10A4, MCIDAS, TP73, SLC43A3, PTP4A2, CCDC33, ACAP1, DAW1, NFAM1, MACF1, TULP1, ATP1A2, CLCN5, SHC1, PLAAT5, NRN1, MAP1A, SLC17A8, KIAA0930, GPR149, STC2, GABRB3, EMX1, OSCAR, MLC1, PLLP, PAX9, SLC35D4, EEIG1, OSR2, TMEM184A, SDK2, NID2, ADCY9, RCAN1, GMDS, RASGRP1, SCUBE3, LIMS2, UBA7, CLDN14, COL4A6, ZG16B, CLCN4, ZBTB46, EPS15, PLEC, CDH20, FAM222A, MAFF, CLDN8, SLC15A4, STAT5A, KLHL31, MAMDC2, SLC16A3, EBF2, DMRTA2, SMTN, SYCN, CLEC14A, FOXB2, CHST11, PRAM1, DCTN1, DYNLT5, PFN3, TEAD1, TPM2, TNFSF13B, SIM1, TLK2, CBX7, PPFIBP2, KCNC4, PIEZO2, PRKAG2, TRAK1, C1orf50, TRPM8, PPFIA4, PLAT, ADAM8, TMEM94, DRP2, TBX1, JAK3, ZPBP2, TTYH3, EXTL1, ITPKB, ATP11A, TRH, PKLR, KCNN4, USP44, PTPRU, TMEM119, NTNG1, PRKCB, RFX8, SOWAHD, DKK3, SCAND3, CHRNB1, C22orf15, HES5, PAX6, NXPH4, DES, EDRF1, SP7, DLX5, PLCB2, DACT3, TBR1, FBLN5, SLC4A11, RGN, RHCG, PTPN6, PLEKHA6, TCF24, OR1A2, ZNF732, ICAM2, C8orf88, ARHGAP27, KCNS1, ROBO4, FOXF2, SLC26A8, ACSS1, COX4I2, RRAD, PLEKHA7, KLHL33, GFI1, TRAF3IP3, FEZF2, PAX8, SEMA6C, PLEKHO1, SSH1, CLYBL, CHFR, RASL10A, LHX9, TCF12, CALCB, NTHL1, NHLRC1, RUNX3, CFAP74, PRDM11, CDO1, SPTBN4, FOXD1, WNK3, NR2E1, NEUROG1, CLIC6, RTN4RL1, CFAP44, ESRRA, PDZD4, EMILIN1, GPX7, UCP1, SRPX2, RAB34, NKX2-5, MYLK, LGALS2, IGF2BP1, MAP2, PTPRF, LEFTY2, EHF, LPIN2, SLC6A3, MSI1, LACTBL1, EMILIN3, ANO8, RFX1, SERPINB9, OTX1, ERN1, FFAR2, TRPC3, CCDC81, PAX2, SLC16A11, BARHL2, KANK2, LRAT, ALX4, SORBS2, DOP1B, DDR2, CRLF1, PCDHB16, NOX4, CXCL6, GATAD2A, PLEKHM3, OLIG1, DISP3, PDGFRB, ADAM30, PRELID3B, INPP5F, ERICH1, VSTM5, OXCT1, CRHR2, PCSK6, SLC17A9, POMC, PTPRN2, EFS, PLCD1, CD63, SHROOM4, PEAK3, SOX1, LDLRAD4, MEX3A, HOXC4, ACHE, FOXP1, CYYR1, CHN2, NRXN2, CSMD3, AOC3, FBH1, SLC12A8, MPPED1, C1QL4, PIGL, ARHGAP45, ICAM3, PCSK1N, TRMT44, XDH, FEZF1, POR, ST6GALNAC6, ZFP42, VCAM1, SMIM24, LYN, RASGEF1A, ESRRG, SLC16A5, CUX2, SPMIP8, FIBIN, THBS4, HSPB6, SUN1, PAX1, RASL11B, SLC16A2, HAAO, ADD3, MYO7A, SCTR, C10orf90, SALL2, TLN2, DGKA, SLC2A3, PPM1L, ARX, RBBP8NL, CHI3L2, SLC49A3, SYCP1, WNT16, WRAP73, VSNL1, HEYL, SLC25A2, TAGLN, IL6R, HOXD3, SERPINB5, FOXD4L1, C1QTNF12, ZIC2, SIX2, C1orf210, IZUMO2, NCOA2, SP9, CLIP4, LTBP3, CBLN4, SEPTIN9, GATM, ZNF106, CCDC184, LMF1, MKX, NFATC4, VAMP5, DPYS, RAI1, PAX5, TNFAIP3, CPXM1, PRSS50, PDPN, TPM4, CD9, TEK, HTRA3, FAAP20, ARSI, BMX, FYN, BRD4, C1S, ADGRL4, NKX2-8, PLTP, GIPC2, VIPR1, BLCAP, ASIC2, PRR15, IQANK1, OLIG3, WNT6, MFAP4, GPR25, RNF223, VOPP1, KCP, FERMT3, SH3BP1, RAB31, PODN, GDF6, KIF2B, INPP5B, H3C6, FAIM2, TRAF3, AKAP10, NPAS3, EGFR, CCDC8, CCDC181, HIC1, RPH3AL, SMAD3, PCDHB9, SPON1, TLX2, PAX3, ITGA9, FOXP4, ITGAL, ADAM19, TRPV3, ST8SIA3, PRLHR, GRIA2, OSBPL5, PBX1, MIB2, MSX1, DSG3, MAP7, NTN1, SORL1, SYNGAP1, RNF166, FOXD4, KLHL34, DLEC1, GJA3, MEOX2, TMLHE, QRFPR, TCAF1, CHAT, C1orf141, OSM, NKX6-1, ONECUT2, CRYGN, B3GNT8, LARP1, COLEC11, ST8SIA1, NTF3, AKAP12, SASH1, MAST4, TBX18, ADCY7, CDHR2, TBX20, TACC2, MT1A, GUCY2D, DRAXIN, HOXD11, ADCY8, VSX1, ERN2, FGFR1, NADK, SERPINB1, GREB1, LTK, LIMS1, DENND6B, GLI3, PITPNM3, SKOR1, PM20D1, HOPX, AHNAK, RNH1, CPLANE1, TEX14, TAFA3, PAMR1, JAML, COL9A1, NUAK1, FOXN3, DIP2C, CDK2AP1, NYNRIN, MYBPC1, GPNMB, PACS2, BCAS1, NFIA, NOD2, ZNF75D, EOGT, NR2F1, ANKMY1, IL23A, ZNF90, CLU, MAGEE1, TBPL2, KCNIP2, CDX2, DGKZ, SLC12A4, PTGIS, SMAD7, VAC14, PRRG3, HLF, EPHA10, PCDHB15, KCNQ5, ACTN1, MRTFB, HS6ST1, SSBP4, LAMB1, ASCL4, INA, TMEM63A, ITPRIP, SSTR1, KCNA3, CLDN10, ATAD3C, TMEM171, CSDC2, SMG6, TAC1, XYLT1, PRAG1, CDKN1C, FBXO17, PRKAR1B, YBEY, TNK1, KLHL26, ODAD3, LDB2, S100A16, TFAP2B, FN1, UNC13D, KCNQ1, RASGRP4, SCAMP5, LOXL1, CAVIN3, GCK, ITPK1, RIPK3, TNS1, KIT, PSD3, NCOR2, CARMIL2, RTEL1, ADCY5, XPNPEP2, C1QL3, FILIP1, CD81, CELSR3, EBF1, CPXM2, PARVA, CDH3, OTP, KIAA1217, DTX1, SPAAR, MYF5, BCL2, DNAH5, NACAD, SKOR2, CRYL1, NOTUM, DAB1, GCNT2, CYTH3, PLD3, RADIL, PHACTR1, GABBR1, DNAJC6, FRAT1, ATXN7L1, NOL4, NCAM2, SERPINF1, RIMS3, AKR7L, TRABD2A, PTPRN, ZFAND2A, SALL4, ABCB5, ATP8A2, SCD5, FGFR2, OCA2, PTCRA, LEP, EIF4A2, TRPC5, CD300E, KLK13, CHLSN, PPP1R16B, FCGRT, ESAM, GSC, RNF222, FRK, LARGE1, DGKQ, DRC1, ABAT, CAV2, ECRG4, C9orf152, KCNAB1, HRC, RAX, IRX4, TLX3, ITGA4, ZNF578, FAM107B, VAX2, IL40, MEF2D, PGLYRP1, GP2, FZD7, WNT5A, TMEM235, NEK6, PLXNC1, WNT3A, NKX2-6, ADCY1, SHROOM1, HPD, SH3BP2, DEFB118, MEST, MARVELD1, ZC3H12D, FGF19, CDH5, FIP1L1, KCNQ4, PDLIM2, CYB5R3, TBC1D28, ACER1, DMRT2, BTBD19, MIXL1, SKAP2, PRR5, TBC1D30, FCHO1, KLF11, DEUP1, IFFO2, NKX3-2, PRIMA1, SYNPO, DENND2B, KCNH6, LAYN, MCF2L, M1AP, SLC25A18, BLM, LY6K, ARL10, XAF1, CA5A, SLC39A7, SLC25A42, PRDM13, ARHGEF28, MBD1, CA3, KLF2, CD38, PGLYRP2, IL2RB, AQP2, SH3PXD2A, WT1, TNNC2, MDFI, SERP2, HPCAL4, SPMIP6, PKNOX2, PROM1, DAB2IP, ZC3H3, SIX1, ZNF263, FOXE3, FLNC, EGFLAM, KLHL29, ARHGAP36, GFPT2, SLC2A14, RHBDF1, SARM1, SKIDA1, PACSIN1, PLEKHB1, AHRR, NCS1, CPN1, KDM2B, L1TD1, TXNRD1, HVCN1, SPOCK2, SPOCD1, LBX1, P2RX1, GRIA4, CD34, TTC34, PLEKHA4, RNF220, PCDH1, TRIM69, ITM2C, NXPH1, TBX4, FCER1A, ARID3A, ECT2L, LPO, ACOT11, LDLRAD2, ONECUT1, GPR150, HOXB7, NAALAD2, PDGFA, PRMT2, MBP, SOX6, PRICKLE2, NKX2-3, KRT7, RUSC2, AKAP19, SH2D3C, B4GALNT3, TOR4A, SCGB3A1, PSTPIP1, RALGPS1, COL1A1, S100A4, SOBP, MEIS2, PGLYRP4, KRT8, GPRASP3, EDNRA, HOXD12, NPR2, PALM, HAPLN3, ZNF808, LAG3, GATA3, MAD1L1, HOXD10, ARHGEF19, RAPGEF5, TMPRSS12, ARHGAP40, RPS6KA1, ATP2B4, CSGALNACT1
